Paper: PMC5579630
Gene lists read by software from the paper's tables and supplementary files (Rummagene). Names were converted to human gene symbols, whatever the organism studied; row order is not kept.

Column: nutrients-09-00837.nxml--Gene
Caption: indicate the potential impact of taking genetic variation into account when assessing nutrient requirements. **Table 1**  Summary of the associations between single nucleotide polymorphisms (SNPs) and the odds of developing choline deficiency- associated organ dysfunction (i.e., liver and/or skeletal muscle)MTHFRrs1801131MTHFD1RFCMTRMTRRCHKACHDHrs12676BHMTPEMTrs4646343rs2266782SLC44A1rs3199966
Genes (9): SLC44A1 MTHFR MTRR CHDH MTHFD1 BHMT PEMT CHKA MTR
